Source: Rummagene, which extracts columns of genes from supplementary tables. Genes are given as human symbols even where the study used another organism, and not in the table's order.

Genes (6): NOS1, GRIN1, DBH, TACR1, TH, SLC17A6
Column: v1.xml-Table_I-Unnamed_0

Paper: PMC4337398
